Paper: PMC8685427 (part 1 of 3)
Source: Rummagene, which extracts columns of genes from supplementary tables. Genes are given as human symbols even where the study used another organism, and not in the table's order.

Column: DataSheet9.XLSX-List_of_Overlap_results_genes-716_genes_included_exclusively_in_m6A_up
Caption: Click here for additional data file
Genes (621): CEP295, CHRNA2, DYRK1A, SNAPC1, GGNBP2, POLK, ADGRE5, SPSB2, NCOA2, MBNL2, SLC60A2, SELENOF, OBI1, BBS10, UTP18, MIER1, ARL4A, CRACR2B, OSCP1, SLC41A2, ZNF639, RBM4B, TCEA2, ZMYM6, POC1B, MON1A, SPECC1L, FAM111B, ABHD6, COPS2, SAMD9, BMPR1B, TANK, SAMTOR, NCR3LG1, E2F6, MYO9A, MMP28, CYLD, GCNT2, NAIP, KCNK1, TRAPPC3L, PPP1R9A, ZFP36L1, SPG11, POGLUT1, FAM78B, DCLRE1C, FUT8, NT5C3A, RNF111, PIP5K1B, SLC2A13, LACTB, CARHSP1, GPBP1, MAP10, TMEM168, WAC, TSHZ1, AKIRIN1, VPS33A, ZNF420, RMI1, SPATA2, ZBED8, DCC, CCPG1, POLI, PMS1, DENND2C, ZNF793, FRMD3, SMIM26, MRPS9, ZKSCAN7, HPS5, SATB1, PNMA8A, CBR3, SNTB2, MSANTD2, HDHD3, GPR155, CMTM8, ZNF557, ERI2, HERC4, CGRRF1, ZNF677, HAUS6, MBTPS1, RNF139, DUSP19, FAM8A1, LNX1, ANKRD46, ASB3, TIGD7, RFC1, AKIRIN2, SPX, ZNF354B, KIF27, METTL8, ZNF518A, RASA2, SLC16A9, CDC14B, BRD10, LSM1, GABPA, ADAM20, RPF2, ICAM1, PCDH9, KPNA3, KCTD6, USPL1, GHR, BIRC6, SNX19, NOP58, PRTG, SLC35B4, COX19, PTER, SETD2, ZNF770, DDX6, HOXB4, DRC2, HECW2, MLH3, IFNAR1, CDKN1B, VPS54, PIGN, GDF9, N4BP2, DNAJC28, GPR65, LAMC1, CHD1, RIT1, PUM2, ZBTB37, MEF2A, ST13, CORO1C, PRDM15, USP45, ZNF200, CRYBG3, UBE2V2, IFT25, CTDSPL2, KCNQ4, PROKR2, CYP2U1, QSER1, BORCS6, ZNF644, ZNF484, TLR10, RPL22, EXTL2, ZNF248, AASDH, YPEL5, INPP5F, MAP2K5, CENPC, NR2C2, PKP2, NHSL1, RALGPS2, MOB2, RNF7, METTL25, B3GALNT1, NFE2, SNIP1, POLR3G, KMT2A, ASCC3, PTCH1, TSPAN12, PLAA, RASSF9, GOLPH3L, PRELID2, HAS3, SPG21, USP25, PDF, RCE1, ETF1, QRSL1, NUDT12, RICTOR, LCORL, KCNB2, TRIAP1, TRIM46, E4F1, IFFO1, SLF1, DZIP1L, KIAA1614, CNNM3, NFKBIA, HP1BP3, MTPAP, MRPL19, ATL1, HYKK, PP2D1, ETV6, RPH3AL, UQCC1, DBI, ZNF175, WSB2, ZC3H6, RBMS2, H2BC15, SLC30A5, PRKD3, CSPP1, ERCC6L2, HELB, PTPRD, THAP6, JAK2, HEATR5A, ZBTB26, ZNF189, ORC3, PRPF18, PTPRK, MSS51, MED13, BLTP3B, CSTF1, B3GNT5, RLF, PATZ1, AP4S1, GDE1, CDC27, STAT3, CRBN, PTGDR, PASK, CDRT4, EXOC1, CDK17, FBXL5, KATNBL1, TEX10, SGMS1, RIF1, DNAJA4, SCN10A, DAAM1, YEATS4, TNRC6A, TIGD2, TSLIG1, ZNF565, LYPD1, FBXL4, ZNF75A, TSTD3P, ZNF25, POLR1E, KITLG, DOLPP1, SLC10A5, PPP2R3A, ZNF596, BICD2, AGPAT5, ZNF654, PARD6G, TMEM150C, MAP4K2, SYDE2, PAK2, ZNF341, DGKZ, KANSL1L, ZNF177, TMEM64, RAE1, ZKSCAN8, ZNF705A, BLOC1S5, CD164, RYK, PRDM6, CMTR2, ZNF19, PCSK5, ZFP90, SHLD2, DNAAF2, CEP85L, RETREG1, SHC4, SEC22C, MED4, IMPG2, HMGN4, IBTK, COMMD6, FHAD1, PRDM2, RYR3, TRAF3, LMO2, AGO3, ATOSA, OGFRL1, TRIM23, RALGAPA1, ZNF605, HOXC11, ZFP69, ZBED11, RBIS, AK9, ANKRD49, MRPS6, WDR5B, TRMT13, SLC16A7, ZNF184, ADSS2, N4BP2L2, MGA, TRMT10C, ARRDC3, ZDHHC14, FDXACB1, PIK3CB, B4GALNT1, MAP9, ZFP30, WDR59, CLUH, CEP19, ACAD10, GALC, STIM2, TSSK2, RHEB, METTL21A, ZNF470, ZNF667, IL27, EPHA7, THOC7, HELQ, ZNF354C, SLC25A27, KLHL23, MRPL35, PKD1L3, ZNF132, ZFC3H1, CCDC126, ADAMTSL3, PGAM5, RANBP6, RSKR, MSANTD3, STK17A, PURB, LTB, FAM78A, ACAA2, ACP1, LARP1B, PCNX4, SHQ1, STOML1, ZNF684, WDR11, ICE2, SNAPC3, LPGAT1, POLR3B, UHRF2, EZR, RETREG3, EVI2A, CSDE1, KIF17, MTERF1, NUBP1, UBE2O, RPP40, NRN1, CEP20, LARP1, PDE8A, ARRDC4, THAP12, ANAPC10, ZNF24, PIP5K1A, ENOPH1, CPED1, DET1, CACUL1, HAUS4, BDH1, MFSD2A, CSNK1G3, KLHL24, ESCO1, ATG16L2, SUZ12, ALG10, COX5B, DIP2B, PTPN3, TAF12, FBXO8, ZFTRAF1, MKKS, ZNF432, PTPN2, RSPH6A, MALSU1, SLC35D1, GCC2, LRRC14B, DNAI7, TUT7, UTP23, TTI2, YWHAB, CCDC174, ZNF713, RAB2B, TSN, CHD6, ZNF197, ASAP1, CRTC3, OSTC, CCP110, POGZ, EMC4, FBXO43, SLC9B2, HAUS3, PET100, ZNF382, IQCB1, IL23A, RORA, TNFRSF12A, ZNF350, CAP1, CFAP91, SNX13, SLC25A17, CHRNB1, RNASEH2B, TTC19, CYB5D1, MXD1, ZNF70, SH3TC2, IFNGR1, ZMYM1, DNAJB9, STAC, MRPS23, FAABTP, LXN, SMIM20, ZNF22, CDC7, ERC2, AGO1, EXOC5, CEP290, PARN, MRPS30, KIAA0825, SLC6A20, DOP1A, RB1, SELENOI, MAP3K7, INTS9, JADE2, ZGPAT, AKAP9, GTF3C4, ZNF84, NOL11, TMEM177, STYX, ZNF597, MTMR9, ZBTB44, MCUR1, CCDC186, IRAK2, MON2, RBM43, NEMF, CUL5, FBXO11, NARS2, KIF21A, TBPL1, ISCA2, ISL2, BTBD8, RESF1, CCDC89, ZNF268, YIPF5, SLC35B3, SLC37A3, BCL2L12, ING5, KLHL28, ZNF274, TGFBR1, LYRM2, CDC37L1, PIK3CA, SUPV3L1, LATS1, EYA4, HSDL1, LINS1, SSC5D, BCCIP, TDRD7, RUNX1T1, GABPB1, ZMYM5, CRIPT, ZBTB9, RMP64, UNC13B, TMEM69, CAST, SEPTIN11, ALMS1, GGPS1, ZNF10, GON7, RSBN1, ZMIZ2, RSPH3, ZNF800, ADI1, PADI4, GLT8D2, SPRED1, UBE3A, SKP2, FEM1B, SLC27A4, TOPORS, ZUP1, ZNF514, RPL15, NAT1, APPL2, JRKL, CCDC14, B4GALT1, MPLKIP, NADK2, RAB29, TMEM17, MORC3, TASOR, PINK1, ZNF606, EFNA4, ETAA1, TMTC3, DNMT3A, FADS2, CCIN, SCN5A, DGKE, KIAA0753, ALKBH3, HLCS, TDRP, ZMPSTE24, TRIB2, CCDC171, SMIM13, PPCS, SUCO, METTL14, CNST, NUP205, RAB3D, MINPP1, MIER3, GAS2L2, KLHL9, MYNN, DCUN1D1, ACVR2A

Column: DataSheet9.XLSX-List_of_Overlap_results_genes-445_genes_included_exclusively_in_m6A_down
Caption: Click here for additional data file
Genes (420): DHX30, SLC25A20, CCDC57, NPR2, BICC1, RFX1, GPS2, PPARD, SATB2, ATAT1, PSIP1, SLC39A7, DACT3, UBOX5, SH2B1, CARD9, TBX3, ESRRA, SMOX, ZC2HC1B, MAST2, ASXL2, TRMT44, MLLT6, DOT1L, UBL7, CPEB2, KIF1A, PHF1, QTRT1, DENND6B, MIB2, DGCR6L, HBQ1, USP7, TMUB2, KMT2B, SLC9A1, DCAF15, TAB1, CMTM3, RAB11FIP3, TCTA, TLE5, HGH1, TSNARE1, LIN7B, MAPKAPK5, CDPF1, CDC42BPB, PTPN23, NELFCD, USP40, TAF4, ERGIC3, BICRA, PNKP, BRI3, KCTD17, RING1, HIVEP3, CDCA7L, RHBDD3, CARS2, ZFPL1, RPL30, RBM24, TSSC4, CLASRP, NDOR1, NDUFS7, ZNF217, ZNF580, FURIN, DBN1, TULP1, FANCE, SYVN1, GGT1, VPS33B, CDC42EP5, SYNJ1, EFS, TRIM66, TRANK1, TGM2, SAP130, POLR2J, SIPA1, MICAL2, USP33, SNAPC4, GRID1, D2HGDH, VRK3, DNAJC4, SAP30, MKX, ZNF524, RTTN, TCIRG1, NELFB, UBE2Q1, FLOT2, EHMT2, MSLN, ASXL1, STK40, HOMER3, MPPE1, ANAPC5, USP2, NOL12, EVL, PDLIM4, ATP6V0A1, ZNF414, GPR27, PCDHGC3, RAB32, ARHGAP42, ZBTB7B, PDCD1, SHKBP1, OSBPL7, PRSS12, GNA11, FBRSL1, SEPTIN5, RIPOR1, ROGDI, PPME1, ARID1B, EML3, GFRA4, PPFIA3, RTN4RL2, HLX, AGBL2, GALNS, ARRDC1, TUBGCP6, ZNF394, PAX9, PRKAR2A, COMMD9, SGCA, OSCAR, CARM1, VPS9D1, PLEKHA6, GRIN2D, GCAT, SCAMP4, CELSR3, KLC3, SLC25A22, POLD2, ACTN3, PEX16, PCED1A, ARHGEF4, KLC4, TAF1C, LSP1, CTDNEP1, ACTN1, SRF, RFXANK, ABHD16A, GPS1, BRD9, TRABD, CA11, PFAS, SLC25A34, EDC3, CSRP1, HAGHL, PGS1, FOXG1, LRSAM1, SMYD5, RECQL5, LPIN3, PLD3, NUDT16L1, SEMA4C, PPP1R13B, FLAD1, ADGRB2, HOXD10, NECAB3, SIX5, DNM1, ALDH4A1, PNPLA2, GNB3, ATXN7L3, FXYD5, IMPDH1, PACS1, ADAM15, GLI3, APBA3, SGSM2, DBNDD1, CRIP1, MAPK15, RERE, SUSD4, ZDHHC18, SLC6A9, GYS1, TESK1, CMIP, RDH10, TMEM190, SLITRK5, GSK3A, ACVR1, SMAD7, ESPNL, HOXD3, AKAP13, BAZ2A, OGFOD3, ELP5, SIRT2, LTBP3, PPP1R36, ZNF318, TRIM27, RHBDD2, GRN, PTGDS, NSMF, GMEB2, ATP13A2, TSC2, NQO2, CPSF1, CTU2, NT5DC2, KLHL17, FBXO9, SMPD4, PRMT7, CAPN15, TOP3B, DCHS1, TNFRSF4, REX1BD, IQSEC1, NPEPPS, CHERP, DOP1B, PARP16, BAG6, NAV2, MADD, NLGN1, SH3GLB2, RNF157, LRRC41, ADAMTS10, PRMT2, PHC2, ANKRD17, ATXN7, CHRNG, TRIM41, NCDN, WIZ, CRIP2, DHX16, CCS, CARD19, LRFN1, ARHGEF1, AP5Z1, ACAP3, IGFLR1, HGFAC, FAM193B, MPDU1, FBXL6, EP300, MEF2D, TMEM145, MAP1LC3A, IFI6, XRCC1, RPAP2, WDR54, FUT1, PHYHD1, TMEM54, NFATC1, EDRF1, ST6GALNAC6, SYT12, CD151, KANSL3, MTA1, SLC7A4, HAP1, SPPL2B, TAF6L, NFKB2, MYO1D, MAP2K3, PFKP, LRRC20, CAMTA2, ZNF202, PGAP2, ZYX, ABHD1, RIN1, PYGB, CDK20, PPP2R5B, WWP2, ANAPC2, TMEM120A, PIM1, IGF2, MED25, LZTS1, MED15, GPT, EIF3B, PPP5C, SKIC2, ARHGEF10, PLTP, LMTK3, MKS1, VARS2, HOXA3, IMPACT, SOX13, PHYKPL, CCDC71L, SIPA1L3, UBE2M, RAB4B, SRRT, MAPK7, SCARF2, MMP15, CATSPERD, AMPD2, MLXIP, THEMIS, TCF7L2, ARHGDIA, ULK1, IFFO2, TRIM3, REEP2, ATXN2L, ADAMTS7, GSE1, PALLD, MTA3, STRN4, CC2D1A, DGCR8, ALKBH5, NCOA3, WTIP, JAG2, LMF1, ISG20, SBF1, PLXNB1, MED16, HMGCL, ZSCAN26, SF3A2, NFKBIZ, SHARPIN, MUS81, ZDHHC1, TCF7L1, LARP4B, NOP9, PRX, NRSN2, CD276, TBL3, NAA60, ERCC2, TMC4, FLT3LG, POLR3A, MED26, PPFIA1, CNOT3, APBB1, UNC93B1, SCAF8, RNASE2, FAM234A, CNKSR1, AURKC, GPD1, GNAQ, CARNS1, ACAD9, ACCS, PML, ACY1, PROSER1, GALK1, STXBP2, CITED4, FAAH

Column: DataSheet9.XLSX-List_of_Overlap_results_genes-852_genes_included_exclusively_in_mRNA_up
Caption: Click here for additional data file
Genes (779): SCG5, C4A, TNN, SLC12A7, GNAS, PAMR1, DOCK3, ISM1, ANTXR1, KCTD12, PPP1R1B, GAS6, TMEM98, SLMAP, MYL4, MT1A, RAB3IL1, BMP4, MTURN, PGM2L1, PDPN, B3GNT8, RNF168, SLC43A2, DCLK2, AHNAK2, TNNT2, ITGBL1, TRIM63, CECR2, DUSP28, RNF34, FAIM2, TRAPPC9, ZNF106, MYH11, PRSS23, GLIS2, DNAI4, FN1, SYNPO, NEGR1, INSIG1, MYO18B, ZBTB8A, LDLRAD4, VAMP1, IGF1, NRCAM, GAB2, ZNF782, CCDC88C, SHISA4, TIMP2, ROR1, AOC2, PDGFC, SOX6, PPP2R2B, TNNC2, FNDC1, PRAG1, THPO, EMP1, SFRP4, ABTB2, SPINT3, FDPS, LTBP1, MAF, CRACD, MFSD6, KCNA6, H1-2, HTR1B, MCF2L2, EML5, GINM1, EGFL7, UBE2QL1, NPDC1, RANBP9, SCD, HNF4G, ADAMDEC1, WIPF3, SGCD, NOTCH2, DAB2, MASP1, CACNG4, CDH1, CRABP2, MARCHF8, FZD6, PLXNA4, PITPNM3, MRGPRF, ODAD3, ARSG, NKAIN3, MYH3, ADAMTS16, BAIAP2L1, TMEM158, TMEM132A, TMEM63A, ZFP1, SLC25A23, BRPF3, ALDH1A1, FAM13B, PRSS35, LENG9, VAV3, PTGES, ELOVL5, RUSC2, KIAA1671, SGK1, BHLHE41, THAP5, MATCAP2, RNF217, MAP3K8, ABHD15, DSG2, TENT5B, MYOM2, RAB23, SLC36A1, SDK2, KANK1, LY6G6C, RBFOX1, LRRC55, CELA3B, MYF6, SPTB, EYA3, PERP, BCL2L11, EGR2, NT5M, SLC4A3, SMPD1, ZMAT3, CD247, IGSF3, ABCA2, SNTB1, TNS3, TLE2, ARL15, PHTF2, TENM3, B3GNT2, RGL3, DDX25, SLC44A3, DRC9, SVEP1, INHBB, PITPNM2, ITGA2, ADCY6, LRAT, DBNDD2, PCSK6, PDE3A, DNAH12, PARD3B, ABHD5, PNPLA1, TBX15, DTX4, HMGCS1, FILIP1, HSPB2, KHDRBS3, F5, RYR1, IDI1, GLCE, SEMA3B, CADPS, ARAP1, ABCA10, DDAH2, AMY2B, THRB, SDK1, SLC66A3, NPR3, AOC3, NDFIP2, CAV2, SULT1A1, WIPF1, CD9, CLMP, MPPED2, ANGPTL4, DRAM1, USP53, ITGAV, CCL2, CHN2, SMAD2, ABRA, FDFT1, FAP, COL12A1, MYLK2, KALRN, FAM180A, NKD1, GRAMD1B, APOD, TRIM54, AIF1L, SYPL2, GABRB2, SOBP, MEI1, SFRP5, MCOLN3, SLC22A31, THBS2, DPYSL5, TRPM6, PKDCC, IP6K3, KCTD20, THBS3, KLF13, FGF18, NPNT, EXOSC9, MYPN, ZFP36, SPSB3, C2, CTNS, RAPGEF4, CIDEC, SCRN1, EGR1, TNNI1, UBE2L6, NOD1, RFLNB, DNAJB4, PRNP, CDK5R1, CA2, CCDC3, MAPK11, RABGEF1, SYNPR, HIPK3, TMEM38A, LLGL2, SERTAD4, NRBP2, TXLNB, SACK1G, CABLES1, OAF, MGP, MYH8, PEX5, ITGA4, C1QTNF5, GJD2, SNX33, CYP39A1, TLR4, C1R, SEPTIN4, ZNF3, RAB40B, OXT, CYP3A4, CPZ, PLPP1, PANK1, PCDHGA3, ZNF618, TMEM278, EPHX2, CEND1, OSTM1, NR4A3, DACT1, LRRC4, ABCA3, CNNM2, NFATC4, FGF2, MAN2B1, WFDC1, SOD2, BMP6, TIMP3, STYXL2, WHR1, ABLIM1, MYH7, ST6GAL2, FGF10, PLN, CYTIP, MDFIC, PLPP3, FLYWCH1, PHLDB3, SLC6A16, LIMS2, TNNI2, FITM2, CST6, NID2, PEAR1, GNAL, VASH1, AFF1, PODN, SERPINF1, MYH6, PTPRM, PNRC1, CTF1, MACF1, SPP1, PRICKLE2, ANGPTL2, TMTC2, MAP3K6, NOX4, CFB, OXTR, R3HDML, PDLIM5, IDUA, SLC25A42, ACTN2, ASB5, RIMBP2, HHAT, AHR, GANC, GABRA2, TTC9, ERG, IRS2, SERTM1, BEAN1, HJV, LRP1, CBLN3, KIAA0040, ABCC3, INHBA, MARVELD1, PTGS2, INPP4B, NEURL2, CDH10, CLIC5, FOXO1, KLHL31, ZNF345, GPR153, EFEMP1, CREB3L2, LMOD3, PROSER2, LDLR, NDRG1, PCDHAC2, SNED1, MYL11, IGSF10, LINGO1, SOX11, AGMO, ITPR3, SNX24, RNF227, YPEL4, TP63, ZBTB47, STEAP1, DHCR7, ANXA8L1, TSPAN33, EPPK1, P4HA3, RILP, SLN, GPR17, PLEKHA7, ITGA11, LRCH1, GRIN2C, WASF3, TMEM132B, CACNA1C, OTULINL, TSHZ2, MYL2, CES2, CDH11, CHRD, VWF, TNPO2, RIMS2, PPL, CPT1B, RUBCNL, ACSS2, SNX29, NOS1, DAB1, ABCA6, TFAP2A, JCAD, CRTAC1, MMP2, XYLT1, CGN, TRIM31, CNOT12, ZFHX2, MOCOS, SERPING1, C1QTNF2, PDLIM3, CAPN3, ACKR3, NECTIN4, KCNN1, CAMK2A, LSS, FNIP2, ANKRD31, AMIGO1, MYBPC1, CACNA1S, ABLIM3, CCSER2, RASGRF2, TEX14, GNG7, VEGFB, BEND6, CTSV, XDH, BEST3, GPRC5A, MYBPH, MYL1, FMOD, TRIM16, MAFF, ITGB5, STAB1, C3, FAM20A, THBS4, DHCR24, ADAMTSL2, CFAP70, BACE2, TMOD2, EXD3, LGI2, SV2C, NTNG2, DUSP22, CYP21A2, COL6A6, EEPD1, STK17B, DEPP1, MYO1C, AGL, CACNG1, CSRP2, RAP1GAP2, CALCB, ABLIM2, SQLE, PPM1E, PMEL, CSPG4, QTMAN, SEMA6A, S100A1, DLK2, CADM4, CCKAR, GFPT2, PTGS1, AEBP1, ASXL3, RSPO1, BDKRB2, PLD1, CTSK, EGLN3, TTR, APBB2, ENPP1, S1PR3, TRPA1, PRR16, ADAP1, ADK, APBA1, MYL6B, GALNT18, LMOD2, ERBB3, PTPN5, CAMK2N2, LRIG1, MYO16, TNNC1, CCDC9B, ADAMTS17, PODNL1, CAMK2B, LVRN, PDE5A, KDM7A, RAB15, FZD7, PRSS8, ISLR, TOR1B, HSF4, SMPDL3A, ANKRD44, STRIP2, GPNMB, SEMA3C, FZD1, DTNA, SELENOP, PTPN14, GATA6, GATM, RGS14, MYRF, TBC1D2, GPR75, ELOVL2, CASQ2, SYNPO2L, ELMO1, THEMIS2, MAP3K7CL, SREBF2, MYH2, FSD2, GRIP2, RAPGEF1, STK38, MYO5C, CPT1A, REEP1, DKK3, KIF26B, PPP1R42, FAM3C, PID1, CHCHD6, BPGM, FGR, ANKRD23, HHATL, SYNGR1, COLEC12, KIFC2, WWTR1, SACK1H, MTTP, GMPR, HTR2A, PLEKHA4, RARRES2, C1S, MYOZ1, MGAT4A, CLYBL, SPOCK1, APC2, GAA, ASB14, PFKFB3, NYAP1, PKIA, FNDC3B, INPP5K, TNXB, ENTREP1, ADGRD1, H2BC4, HECTD2, TLE1, CALHM5, GDAP1L1, INSYN1, ZNF502, RGS4, CYP51A1, CCL5, MYOZ3, NGF, CRH, CORO2A, TSPAN13, PDK4, IL1R1, CTNNB1, GNPTAB, IGFBP7, RRAGD, BSN, HSPB8, KLF11, HIF1A, SCUBE2, MEF2C, NID1, MRLN, TMBIM1, CTDSPL, ARSK, JPT1, NR4A1, MYBPC2, IL27RA, PMEPA1, PHLDB1, SMIM5, ATP9A, LOXL4, SMOC2, STON1, LYRM7, ACER2, MEGF9, PKD2, SHBG, TACC2, TAGLN3, IL17RC, SORT1, PRKAG3, BMAL2, S100A13, CCBE1, GDAP1, SGCG, PDE4DIP, CD302, LBH, KLF15, GPX3, QSOX1, ARL4D, ABCC9, VNN1, SMYD1, CTSB, CNTNAP1, ENPP5, ANKRD2, PER1, LGR5, MTSS1, ADGRL3, DPP4, IQANK1, KIAA0408, FBXO44, MAPK13, SIRT3, TMEM182, KCNMA1, HRC, HRCT1, FAR2, CSRP3, IGFALS, KCNK12, MYOT, TRIM55, CAVIN4, EREG, TTC9B, CCN4, REP15, KCTD7, APBB1IP, COL8A1, KHK, JAZF1, NEB, TFR2, KCNN2, EPS8L2, C1QTNF1, PLXDC2, NEURL1, MEDAG, CYP4V2, FOSB, SFRP1, KCNC4, RGS9, SEL1L3, KCNJ11, SCN3B, RECK, SHISA2, HIPK4, NRAP, AFAP1L1, ME3, ELOVL7, COL6A5, HSPA1A, ARAP2, HSD17B14, CPE, STX1A, TNNT3, NR4A2, FAM43A, CPM, ADCY7, SYNJ2, NUPR1, JMY, INCA1, MB21D2, ZNF568, ATRNL1, JPH1, SC5D, ABHD16B, LIMCH1, AMPD1, CFH, SVIL, SEMA5A, STRA6, MARVELD2, TGFBR3, ARHGAP44, PLA2R1, OSBPL3, RNF144B, DOCK5, IL1RAP, ANGPTL1, SLIT3, PVR, CTSH, PMP22, FKBP5, MFAP5, COL16A1, ULK2, ACAN

Column: DataSheet9.XLSX-List_of_Overlap_results_genes-1137_genes_included_exclusively_in_mRNA_down
Caption: Click here for additional data file
Genes (989): HELLS, MYEF2, NPC2, CDC42EP1, NCAPG, CA4, EMILIN1, CHD5, TXN, LURAP1L, SUSD2, TUBB2B, RDM1, NCALD, IGFBP6, VANGL2, RFX3, SKA1, MAP4K4, RPL17, OGN, CCN3, ARHGDIB, MGME1, CCN5, EHBP1, ATP8B4, MOB3B, ITGA1, OIP5, IPPK, SMURF2, DAZAP1, RPL27A, PCLAF, EEF1A1, TSPAN9, EIF3F, HIBADH, ARAP3, UBALD2, SPC25, ARHGEF39, ARHGAP26, CKAP2, EYA2, TOR2A, TMEM196, RABGGTB, CATSPER2, SNAI1, EPB41L2, GCNT1, MEGF6, PYCARD, GLRB, ATP5ME, ARL3, SV2A, RPS10, AURKB, NTRK2, DGKB, POLR1D, MCUB, RAD51AP1, CRISPLD1, KIF18A, CCSAP, CCN1, PSPH, DHX58, ESCO2, DUT, SUB1, MMS22L, SLC22A23, ALCAM, ATXN7L1, GTSE1, P2RY1, MCM4, IKZF2, PIK3R3, GRAMD2A, DUSP8, DSP, ERRFI1, ATP5F1E, ACSL6, PCK2, CENPL, LDHB, WSCD1, RPGRIP1L, GINS4, ADAMTS9, ANXA6, TRERF1, PRKG2, PAX7, RPS28, GRID2, SMOC1, BCAM, LRRC49, RPS23, NRP1, XRCC2, SLC25A37, CDKN2D, ZCCHC3, FGF22, LSM4, PAX8, MARCKSL1, IL33R, AP1S1, KLHL32, TANC2, SDF2L1, BCAR3, ESM1, MIS18A, CSTB, PTCH2, TRIM47, ID3, SPDL1, TDP1, DAAM2, TUBB2A, ASF1B, DOK5, RUMY1, ACVR2B, PDE1B, RRAS2, CDCA5, FAM149A, CKB, LGALS1, GGT5, RUNDC3A, GUCY1A1, NAP1L5, DLX3, REEP4, IL10RB, LAMA5, RBM44, CD37, KIF14, RCOR2, SHMT2, SNAI2, RAD54B, MEST, ITPRIP, TMEM200C, CENPK, RGMB, CKS2, TNC, GDNF, SACK1D, ID4, UBA7, CXCL5, NCAPD2, TMEM40, DLX2, ESPL1, CCDC167, NUP210L, RPL7, PCP4L1, CENPE, ECT2, TPX2, FAM107B, SMAD9, PAG1, ACTB, NAP1L1, ADGRL1, HMGN1, BAHCC1, FITM1, C6orf52, GPRC5C, SPSB4, DBF4B, CHST1, MT2A, ANP32A, UBASH3B, ACRBP, PROM1, ARHGAP45, MAPK8IP1, EPSTI1, TTK, TRAIP, CPT1C, NDRG4, TUBB4B, MEGF10, TRIM34, ITGB4, KIFC3, PHACTR1, ATP5IF1, SPCS3, CDC20, CADM1, KIFC1, MYBL1, GLP1R, CENPU, PRKCB, TCF19, KIF24, DIAPH3, ACAT1, CDC6, LRRC32, LGALS3BP, STMN2, PSTK, MPP7, DPYSL4, HMGB2, COPS9, UBXN2A, RIMS3, MXD3, FRMD4B, SLC16A11, FOXK1, PSAT1, CCDC34, SHCBP1, IFI44L, TONSL, KIF23, PRDX5, RCSD1, PPARG, EPDR1, RNASEH2C, SYCE2, ABTB3, TET1, ATAD2, DKK2, LBX1, AQP11, WWC1, SLC38A3, SH2B2, UQCC5, ATP5MC3, TMEM59L, CDKN3, POLE4, SLC7A8, MELK, SARS1, IDH2, FAM110A, CLSPN, CMC2, TUBA8, KIF21B, UHRF1, NNAT, DIPK2A, LNP1, NCAPG2, FCGR1A, LMNB2, TUBB, RNF145, ANKRD28, SHROOM3, MCCC1, LAPTM5, DNA2, ANGPT4, MAN1B1, GJA5, GNG2, KIF2C, POFUT3, GRIK2, SUCLG2, UCHL1, DNAJC6, MTFR2, PSMC3IP, FAM13C, HPGD, APOBEC3H, LPL, EMILIN2, CDCA3, CSE1L, CNTNAP4, FOXE3, MARCHF3, GNAT1, VGF, PM20D1, RAB26, GINS1, TLCD4, SLC6A13, TMEM65, BUB1B, PCCB, ERO1A, TUBB6, PDE3B, KPNA2, STC2, TTLL7, CHCHD10, BORA, CDC25A, RGS3, PCED1B, ACSF2, VIM, PDIA4, HR, RARRES1, IL15, CXCL3, UQCC2, HIGD1A, DTYMK, RAPGEF3, VRK1, IL31RA, CIART, MCM7, CDCA7, HDGF, RHNO1, MRTFA, PIWIL4, ADM, NIPSNAP3A, PPIF, IL6, CTNNA3, GRIA1, SOD1, STXBP6, CD44, NEK2, ST8SIA4, NME2, EYA1, NACA, NUDT5, PARM1, SHTN1, ACTA1, SIX1, CENPN, CDCA2, DEPTOR, STX3, BIRC5, LSM3, SLC39A8, PDE4B, CBX2, GASK1B, BICD1, CCDC69, CXCL10, TIAM1, TYMS, SCFD2, PCBP3, SYT17, POLR1F, DUSP16, ZNF462, PAPPA, WNT9A, SCN7A, OLFML2A, AGTR1, FIGNL1, KIFAP3, NETO1, CNDP2, MSTN, NEIL3, KANK4, LFNG, TRIP13, NES, CHL1, TSPAN11, AURKA, RPA3, GABRG1, P3H2, APELA, GATA2, MARCKS, NCOR2, JAKMIP2, RNFT2, UPP1, UCP2, SCN1A, SOX12, DLGAP1, FEN1, MRPS15, KDM6B, RPN2, ELN, MAGOHB, MAP1LC3C, DDR1, KCNAB2, E2F2, POU2F1, IFIH1, TMEM160, BCAT1, GAS2L3, CASP8, ELAPOR2, SPINK5, CSKMT, RRM2, TNFRSF6B, RPLP2, RNASE4, LIG1, FBL, H2AZ2, LITAF, MTMR7, PGAM1, AQP4, GRIP1, DOK6, SEM1, NR1D1, ANLN, MMP19, PDE7B, COX17, HDDC2, CA3, ARMH4, RMI2, RCN3, CENPO, NDC80, IQGAP3, MYOD1, CXCL2, DICER1, TSPAN2, PKHD1, IRX3, TOP1, CHRNA3, SLFN11, LRRN3, DKKL1, DNMT1, MDH1, GSDMD, RUNX2, FBLIM1, LPP, HYAL3, FAM89A, IL7R, RGS17, KNTC1, CKAP2L, STON2, TGFBI, ZWILCH, PDLIM1, FST, INPP4A, RPL37, IARS1, NPM3, MYBL2, PDIA6, MOV10, MND1, CHAF1B, MDFI, DNAJC22, DDIAS, GAPDH, GDF11, HOGA1, STING1, DEPDC1, TSPO, ZYG11A, CTSC, PLIN3, MCM3, ETV1, SMIM8, CHST6, BCKDHB, DAPP1, ANKRD10, HEY1, PLK4, RPL35A, GMNN, DNAJC12, IGFBP5, ANXA2, SIM2, BUB1, IER3, PLXNA2, POC1A, FANCD2, ALG8, RASSF4, SGPL1, HNRNPD, PTTG1, PAGR1, EPHB6, ATP1A2, ADAM8, SGO1, PAK4, FGF1, PSMB6, ST8SIA1, ANO1, FRMD4A, PLCB1, POLA2, CCDC102B, NCAPH, CFAP61, ERICH5, PSTPIP1, TUBA1C, RTP4, HLF, CENPX, PAK6, GGT7, CPA5, MCM2, XKR8, MRC1, CISH, ADH5, PIANP, HSP90B1, IRS1, ST3GAL6, DSN1, MYB, ZBTB25, NUSAP1, AAAS, TGFB3, PAN2, FGF7, H4C4, TINAGL1, KIF18B, ACSL5, NIPSNAP1, INTS7, DLX1, CHST11, TC2N, BLVRB, DTL, CENPH, PTPRN2, SPARCL1, PCDH1, NDC1, FMN1, H2AZ1, UROS, WNT10B, PPP4C, ORC1, PLEKHG4, FGF5, DDIT4, SEMA6B, ANGPT2, GIPC3, GLIPR2, BANK1, LPCAT1, RAD51C, UGCG, SHISAL1, CRB2, KARS1, VWA3B, ST6GAL1, CCNA2, TSPAN5, NOTCH1, ID1, CORO1A, CCDC12, PDIA3, ID2, AHCY, TAGLN2, TNFSF15, TACC3, CDH18, KERA, SMTNL2, E2F7, PNKD, GSTM3, RFX5, PLEK2, FILIP1L, DLGAP5, SPC24, RAD18, ARID3A, WDR86, SH2D3C, HUNK, LIPT2, POP1, STK32C, TUBA1B, KCNH2, CDK1, CYRIA, THSD7A, MAP3K11, HENMT1, FHL2, KCNK5, DBP, NDUFS4, CARD10, FBXO5, CLDND1, CENPW, CD200, GALM, ARG2, PAX3, VEGFC, CDC25C, PSMD8, GHITM, KIF22, CEP55, SLC14A1, FGFR4, MTBP, SMC2, SH3BP1, RAP2B, NUF2, DEPDC1B, CTSO, RPL24, ULK4, SLC16A1, LAMA1, DLL1, ADA, KIF20B, AANAT, FANCI, MAP3K21, EZH2, MYF5, ADD3, H2AC18, HYLS1, IGFN1, ALDH16A1, MX1, TWIST1, HMGA2, AS3MT, NTS, TOP2A, SMTN, OR51D1, MIF, QPRT, DRC10, NDUFC1, IRF1, CISD1, CCDC50, VASN, PBK, MDH2, SP7, SERPINH1, RPL3, HES1, ECSCR, FKBP11, IGFBP3, KIF11, ITIH5, CDT1, LCP1, GPAT3, CAMK2G, CEP72, CALML4, HOPX, LONP1, ARF3, PCSK4, TXNDC17, LACC1, RNASEH2A, FADS6, AMIGO2, YJEFN3, CIP2A, DNAH11, INCENP, PFN1, POR, LIN7A, CENPS, CEP128, GRP, PRC1, AGO2, SELENBP1, TTF2, GJB3, CTNNA2, KCTD8, SUSD5, TOMM5, SRSF12, CDK3, SF3B5, AUH, RAD54L, PCNA, RPL11, MBP, SOCS2, PDGFA, CTC1, LPCAT3, MCM5, MIS18BP1, PSMB5, DUSP7, DSC3, MEOX1, PSRC1, PCOLCE2, CENPA, POLE2, PRKCQ, MRPS24, RECQL4, HMMR, HEYL, ATP8A1, PIMREG, DBF4, CKS1B, MCM10, CEBPZOS, PER2, AGBL5, SKA3, CTH, ABCC6, PHGDH, NUDT1, NUDT14, SRSF7, SGO2, GJC1, KIF15, SOX8, MCM8, LYN, RPS29, FAM161A, HNMT, PLCG2, HEXIM2, MOGAT1, CHAF1A, ZBTB18, SLC7A5, ADAMTS1, E2F8, COX7A2, HAPLN3, SLC9A9, SMC4, BRIP1, POLE, RFFL, RANGAP1, PCDH17, LRRC15, DECR1, CCDC88B, CPXM1, EXO1, FRRS1, CHEK2, SAPCD2, HMGB1, ACTRT3, ACVRL1, ADAMTS14, NDUFA12, DNAJC15, TSPAN15, MTUS1, COL17A1, P4HB, IFIT1, PTMA, PRR11, SH3BGR, MSH2, OGG1, MDK, ACSS3, SLC24A5, FABP3, SORD, SAMD11, DCBLD2, RUVBL1, GUCY1B1, FPGT, SEMA3F, FOXM1, BSG, TMEM106A, SNRPA, CFAP90, CLMN, TMEM258, BCO2, PLK1, PLA2G7, CDON, PTPRR, NRM, CENPQ, MGST3, CCND2, CDC25B, CDKN1C, RHBDF2, CHEK1, STMN1, PCDH18, DDAH1, WDHD1, ADORA1, STK31, OCIAD2, CHTF18, CCDC158, GBP5, CEP152, UBE2C, PCTP, HROB, NOG, FGFR2, MGLL, PLCD4, KIF5A, COXFA4, CDKN2C, SVOP, KIAA1549, CERK, CHST15, ABRACL, COX8A, DDX39A, ATOH8, SNRPE, STAC2, KIF20A, FBN2, LIN9, ARL6IP1, NEDD9, IQGAP2, VCAN, EXTL1, NT5DC1, HJURP, MASTL, TNFSF13, ISL1, RSRC1, KCNH7, TM6SF2, ALDH5A1, PPP1R3B, COXFA4L2, POLQ, EHHADH, NASP, RAD51, PHF19, SMAD6, PARPBP, TRAF1, LSM6, DYNLT2B, PGAM2, CCNB2, G2E3, LIPG, PC, ENO1, KNSTRN, CCNB1, MACC1, CCDC18, GINS2, POSTN, ARTN, RAB3A, UBE2S, IFI35, PMF1, TNFSF8, SLCO5A1, CALR, NT5E, TMPO, NANOG, ADGRG1, RPRM, LBR, PHKG1, CREB5, E2F1, PSD4, SLC7A11, NABP1, CYP2B6, MATN2, NCAPD3, RPL22L1, SLC6A17, TTYH3, PRKAR1B

Column: DataSheet9.XLSX-List_of_Overlap_results_genes-67_common_genes_in_m6A_up_and_mRNA_up
Caption: Click here for additional data file
Genes (62): PRKG1, COL5A3, MDM2, FAT3, SORBS1, PTGFR, PPIP5K1, STEAP2, HSPB3, MSMO1, ST3GAL5, ST8SIA2, NR3C2, CALCRL, FZD9, NUDT4, RASL11B, APOBEC2, TNFSF18, MYCL, ASB16, MYO10, GABRB3, HMGCR, ADAMTS6, SLC1A1, KBTBD3, PCDH20, NCKAP5, MYOZ2, JAM2, CD55, CMYA5, ARHGEF3, ADAMTSL1, CTXN3, MST1R, CD274, FBXO32, GPD1L, ACKR4, SH3RF3, CDH6, CDKL1, ARHGEF28, REV3L, PTX3, SEMA3E, QRICH2, PPP1R3A, N4BP3, VGLL2, GRK5, TMEM132D, WT1, TBC1D24, CD36, SLC16A12, ITGA6, F3, BOC, PEG3

Column: DataSheet9.XLSX-List_of_Overlap_results_genes-83_common_genes_in_m6A_up_and_mRNA_down
Caption: Click here for additional data file
Genes (76): ZGRF1, STK33, ATAD5, GALNT7, OTOG, H2AC19, CENPF, CPAP, CENPP, ABCA1, BCHE, LCA5, RGS10, CEP78, JAKMIP3, SLC40A1, HNRNPA1, CEMIP2, FZD5, GEN1, BLM, FRMPD1, KBTBD11, TRIM59, P2RX7, STIL, BRCA1, SPIB, TRAF5, LRR1, SLF2, EFNB3, FZD3, DLGAP3, RRM1, PRDX1, ASPM, KNL1, LPAR2, ADAMTS4, SPAG5, IL18R1, XPO1, ZBTB3, CDCA8, KBTBD6, ERGIC1, MINAR1, RTKN2, FER1L6, APOLD1, CGAS, ACOX2, LRIG3, CBLN4, RELL1, TLR2, CASP4, LRRCC1, SLC39A10, SPATA6, MET, NEMP1, CHST9, MBOAT1, ODAD1, BRCA2, RGS20, RNF122, PEG10, RACGAP1, AMPD3, AUNIP, PTRHD1, TMEM26, TNFRSF21

Column: DataSheet9.XLSX-List_of_Overlap_results_genes-65_common_genes_in_m6A_down_and_mRNA_up
Caption: Click here for additional data file
Genes (61): DPP7, AVIL, HCRTR1, TMEM108, PRR7, KCTD11, PPP1R13L, TNS1, RHBDL1, ABHD4, COX7A1, SIPA1L1, KSR1, ARSA, COL18A1, ZNF219, GRINA, DCUN1D2, RGMA, BCL6, INA, CCER2, PRR22, FAM229A, ATP2A1, MFAP2, MNMIP1, SHANK1, CCN2, PYGM, KLF5, SNAP91, GFRA3, SLC35E4, SAMD15, C8G, AUTS2, DHRS12, ZFPM1, MYL3, LTBP4, AMDHD2, RNASE13, MYO5B, MLXIPL, SST, PTPRU, PKD1, EGR3, CKM, CTSF, ARPP21, UAP1L1, RNPEPL1, ZNF853, ANPEP, ADAMTSL4, PITX3, YPEL2, CACNA1G, TNNT1

Column: DataSheet9.XLSX-List_of_Overlap_results_genes-46_common_genes_in_m6A_down_and_mRNA_down
Caption: Click here for additional data file
Genes (45): HMGA1, ITGA7, SOX9, GLI1, SULT4A1, TK1, GSTM1, ARHGAP33, DCBLD1, INHBE, CDC45, PRELP, PODXL, PSMB8, CAND2, HSPB7, TROAP, CLEC3B, CCNF, MMP11, POLD1, FOXP4, NOTCH3, PSD, NSD2, CORO6, LAYN, UNC13D, PTPRN, RPS6KA1, BCL11B, CIT, AGER, CENPT, PPP1R27, FAM234B, SPEG, MKI67, HRH2, FABP7, CRLF1, CDH24, TSTD1, NEFH, IGFBP2

Column: DataSheet9.XLSX-List_of_Overlap_results_genes-8_common_genes_in_m6A_up_and_m6A_down
Caption: Click here for additional data file
Genes (7): TRIM24, DIDO1, TUT4, SORCS3, KMT2D, BDP1, MAP3K10

Column: DataSheet9.XLSX-overlap_genes_DMPs_and_DEGs-geneName
Caption: Click here for additional data file
Genes (251): RELL1, CDKL1, PTGFR, ACKR4, UAP1L1, TNS1, CYYR1, PYGM, ATAD5, CPAP, INHBE, CIT, HNRNPA1, SLC1A1, SLC35E4, PRR22, CTSF, CCNF, HMGA1, POLD1, DLGAP3, GPD1L, RNF122, TSTD1, CMYA5, TROAP, LTBP4, ADAMTS4, ARHGEF28, CBLN4, ADAMTSL4, CEMIP2, GFRA3, CD36, RTKN2, FAM234B, TBC1D24, NEFH, OTOG, SNAP91, TNNT1, IGFBP2, MINAR1, RASL11B, CASZ1, CD274, QRICH2, SEMA3E, MYO5B, MDM2, PEG10, SPAG5, BCHE, RRM1, ITGA7, TICRR, KNL1, CDH6, CENPF, ARPP21, ZNF219, CEP78, SAMD15, GABRB3, COL5A3, ARSA, LDB3, PRELP, ZNF853, NEMP1, ERGIC1, CCN2, CDCA8, SLC40A1, C6orf132, LRR1, PEG3, ODAD1, GEN1, AMPD3, FZD3, CALCRL, CLEC3B, CDC45, PPIP5K1, LRIG3, STIL, RGS20, ST8SIA2, PITX3, ADAMTSL1, SLF2, TRIM59, VGLL2, MSMO1, CDH24, KCTD11, ARHGEF3, TMEM26, AUTS2, PTX3, ARHGAP33, ITGA6, TMEM108, RNPEPL1, CKM, F3, HCRTR1, ADAMTS6, INA, HSPB7, SLC16A12, APOBEC2, RNASE13, JAKMIP3, TMEM132D, MYOZ2, SPEG, PSMB8, LRRCC1, DPP7, KBTBD3, LAYN, P2RX7, CTXN3, FZD9, PKD1, LCA5, MNMIP1, SLC39A10, XPO1, ZGRF1, GALNT7, SH3RF3, FRMPD1, ST3GAL5, CAND2, PRDX1, AGER, CCER2, ANPEP, MFAP2, DHRS12, TNFSF18, PCDH20, ASB16, MST1R, COL18A1, NSD2, KLF5, CORO6, HRH2, STK33, SOX9, MET, AUNIP, HMGCR, JAM2, PPP1R13L, PODXL, UNC13D, ASPM, SPIB, NR3C2, FZD5, FAM229A, FABP7, SORBS1, BCL11B, FBXO32, BRCA1, FOXP4, KSR1, ZFPM1, TLR2, CHST9, SULT4A1, SIPA1L1, BCL6, REV3L, DCBLD1, MYO10, ABHD4, YPEL2, DCUN1D2, CRLF1, H2AC20, MKI67, NOTCH3, STEAP2, EFNB3, CASP4, RHBDL1, BOC, ZBTB3, PTRHD1, IL18R1, CD55, PRKG1, SHANK1, AVIL, CACNA1G, NUDT4, RPS6KA1, BRCA2, BLM, APOLD1, CENPP, GSTM1, N4BP3, GRINA, LMNB1, TNFRSF21, LPAR2, EGR3, SST, ATP2A1, NCKAP5, KBTBD11, TK1, WT1, KBTBD6, NFIA, MLXIPL, PPP1R27, MMP11, PSD, FAT3, FER1L6, AMDHD2, PRR7, PTPRU, MBOAT1, CGAS, HSPB3, SPATA6, RACGAP1, GRK5, COX7A1, PTPRN, RGS10, CENPT, ABCA1, MYL3, TRAF5, ACOX2, C8G, RGMA, MYCL, PPP1R3A, GLI1
